Paper: PMC9870997
Gene lists read by software from the paper's tables and supplementary files (Rummagene). Names were converted to human gene symbols, whatever the organism studied; row order is not kept.

Column: 41598_2023_28322_MOESM2_ESM.xlsx-Sheet1-Unnamed_1
Caption: We investigated whether PD-L**1**  Supplementary Information 2
Genes (27): CCL1, CCL11, CCL17, CCL19, CCL2, CCL20, CCL22, CCL24, CCL27, CCL3, CCL4, CCL5, CCL7, CSF2, CXCL1, CXCL10, CXCL11, CXCL12, CXCL13, CXCL16, CXCL5, ID1, IL10, IL16, IL2, IL4, IL6
